Paper: PMC11132396
Source: Rummagene, which extracts columns of genes from supplementary tables. Genes are given as human symbols even where the study used another organism, and not in the table's order.

Column: medi-101-e29593.nxml-Table_2-Protein
Genes (34): SPP1 IL6 AKT1 CHUK IKBKB MMP3 CXCL10 BCL2L1 CASP3 PPARG PTGS2 GSK3B MAPK14 VCAM1 CXCL8 FOS TNF TP53 IL1B CASP8 NOS3 CCL2 MMP1 JUN ICAM1 MMP9 STAT1 RELA CASP9 IFNG NFE2L2 IL4 MAPK8 NFKBIA
